Gene lists read by software from the paper's tables and supplementary files (Rummagene). Names were converted to human gene symbols, whatever the organism studied; row order is not kept.

Genes (7): DRD2, DRD4, BDNF, RGS4, RGS9, EGR1, RGS2
Column: sart-recentdevelopmentsinsubstanceabuseresearchandtreatmentspecialissue2008-2008-001.nxml--Gene
Caption: been found to be altered in a variety of relapse models is provided in **Table 1**  Several genes have been identified to be changed in models of relapseEGR1BDNFDRD2DRD4RGS2RGS4RGS9GluR1Arcc-fosGAD67

Paper: PMC4395042
